Paper: PMC5865691 (part 2 of 2)
Gene lists read by software from the paper's tables and supplementary files (Rummagene). Names were converted to human gene symbols, whatever the organism studied; row order is not kept.

Column: oncotarget-09-14580-s002.xlsx-Table_1B-Host_gene
Caption: and 289 of them were supported by more than 10 reads (Figure 1C and **Supplementary Table 1A**)
Genes (1623): XPR1 KIF13A CAPRIN1 ZNF562 ATRX TJP1 POLQ GLE1 EPHB4 PILRB GALK2 MYOF SFMBT2 SLTM WDR59 LZIC ESYT2 THADA PRUNE1 INTS8 FMN1 NIPBL RAB6A DEPDC1B GOLPH3 CPEB2 UBR3 HECTD2 EIF4G3 HPRT1 AGPAT5 SYNE2 MAPK1 SMARCA5 ARMC9 FARSA UBA2 GLG1 NEK7 OPHN1 STX5 NFAT5 MYO6 SCAP OSBPL10 PARD3B KDM1B ERCC6L2 MITD1 NRF1 YTHDF1 ARL8B UBE2I ATP23 PNN SUPT20H HABP4 GRIK2 TNFRSF21 DENND1A EXOC6 TBK1 C6orf136 CLNS1A FUT8 GSPT1 MAPDA NEO1 TOP6BL AEBP2 OMA1 RHOBTB3 PHF21A SLC11A2 NSD2 PDIA4 GPBP1L1 HELZ HBS1L VAV3 DICER1 OSBPL2 DNA2 TAF4 SIPA1L1 ZNF331 ASPH MED12L MED13L C1orf50 CNOT8 KIF5B SETBP1 HMGCLL1 TBCD PCLO PLEKHM1 TBPL1 SP3 PMS1 TRAPPC9 METTL6 PCED1B WDR20 ANKRD12 CTNNA1 SULF2 ZC3H12C TMCC1 RIGI ZDHHC21 SRPK1 CRY2 FCHSD2 TLE1 XPO1 KANSL1L WDR37 DCTN6 SIPA1L3 TOLLIP FNBP4 ZC3H7B HOMER1 ZDHHC20 MOCOS USP1 RAB5A PATJ SF3B3 BRIP1 REXO4 RSF1 ZNF462 COP1 UBN2 FBXW4 EML1 CELSR1 ZNF133 CTNND2 PIK3R1 CADPS2 CLIP1 SPICE1 CDK5RAP2 TMED2 ERCC6 SLAIN2 CREBBP BZW2 INPP4B ETFA TRIM24 TUBGCP3 SEMA4B ST8SIA4 TC2N ATP13A3 DDX17 SLC15A4 HIF1A REV1 NF1 UNK TUSC3 CDYL2 VPS36 CEP85L USP54 OAT CNOT6 OTUD4 VRK1 VPS13B NAB1 NCOA2 CSNK1A1 LTBP1 ERCC4 LPGAT1 ACP6 ZFYVE26 CFDP1 RC3H1 TAMM41 ZC3H6 CDS1 ARNT2 ZC3HC1 MTRF1 SHKBP1 PTPN2 RIPK1 VIRMA PPHLN1 ADCY1 UBAP2L DHPS ATRNL1 STAU1 DTNB UGGT2 PRRC2C SNX13 KTN1 RBM5 RPRD1A SBNO2 TOP1 NOM1 PSMD14 RAB21 ANKRD36 FCHO2 RPS15A PDGFRL USP48 PRKAA1 ANKRD17 SS18 FBXW7 TMLHE PPP6R2 BACH1 STRN3 IGF1R EIF5 MFN2 USP25 ENO1 DCAF5 PARD3 TRMT61B TTBK2 CCNE2 EHBP1 SLC9A7 AKR1E2 POMT1 BMP7 KLHDC10 JADE2 OGA SMYD4 CARHSP1 VPS13D CBFB KEAP1 CATSPERB CEP128 ARHGEF28 PIK3R3 QKI MON2 POLR2A FBXL5 ZSWIM6 AP5M1 GLIS3 MBNL3 RASSF8 PUM1 NARS2 KDM4C PPP3CC MLYCD PHF14 LDLR CACTIN HTT TBC1D5 SHANK2 KDM4B NUP54 UXS1 ABCC5 CD109 HECTD1 MESD USP7 SMC4 DNAH14 SFI1 TTC6 PARP9 UGCG PTPRK RNF13 MYCBP2 MARCHF7 UMAD1 ZNRF2 FAM120A CCZ1 DTWD2 SGCG ARFGEF1 EML5 QTMAN TRIM33 VRK2 PSMD5 CHAF1A DHTKD1 FGD4 AFDN MYO10 DPP3 SCAMP1 MDM2 BCL11B VTA1 CCDC47 MNAT1 HECW2 CELF1 ZC3H14 CEPT1 FOXP1 CUX1 EEFSEC PCNX4 TXNDC11 SPATS2 CNTROB HNRNPC TTC3 ZNF398 TANGO6 EED SLC9A8 TMPO IQGAP1 PALS2 STAG1 DOCK7 TRIO FANCL COG2 LMNB1 ANKRD11 CHAF1B EIF3H TAOK1 DAP3 ARHGAP12 NKIRAS1 SCAF11 GNA14 PLEKHM3 ABR MFSD11 AFTPH CFLAR CCT4 ILKAP PPP6R3 SLC38A1 TPD52 PKP4 PIP5K1C USP45 PI4KB CHD8 EIF4B SULT2B1 BAIAP2 KIF20B ALMS1 RMDN3 PAPOLA BRWD1 SPG11 BACE2 UIMC1 HIBADH CORO1C FUNDC1 MLLT10 PHLPP2 SATB2 PDXK RAB3IP TPST1 NUP205 GATAD2A KLHL24 AGO2 MYO9B S100PBP ZNF783 PPP4R3A SEC16A VAMP3 TRAFD1 TTC7A HSDL2 ARMH3 ZNF236 PPIL4 EZH2 PLEKHA7 TIMP2 PSD3 AAGAB UGP2 IPO9 ZNF586 ATP9A TMEM161B MAP2K4 GRM4 PMPCB NFIB WAC OGG1 NCAM2 AVL9 SPAG9 CLTC BCAS3 CIZ1 CLASP2 BPTF RPRD2 ZNF362 GOLGA1 MKLN1 SCUBE2 ZZEF1 NEIL3 PRPSAP1 NFATC3 SLK RAPGEF5 ACSF3 PGAP1 CDC42BPB TAF2 TP53BP1 EMC2 ZNF800 RNF214 LATS2 XRN1 MTNAP1 CARM1 RAPGEF1 DIDO1 RYK NUP214 PPP4R1 DGKH ERBB4 ELP3 DMC1 MBOAT2 ANKRD13C ZNF516 GSE1 CCSER2 SP140L TET2 HMBOX1 MIB1 PTPN13 CFAP161 AGTPBP1 MTDH AMBRA1 MIER2 MCM3 SCFD1 ZNF91 ATP6V1H SFXN1 ZNF142 CAMSAP1 RNF149 PPP6R1 ATP9B SGPL1 ECPAS NUFIP2 PRDM2 ZZZ3 USP42 SDK1 TNNT1 EPB41L5 POLI PPARG KIF16B RCOR1 TMEM116 DENND4C ZRANB1 STK39 CCZ1B FOCAD TBC1D30 ESRP1 KMT2C FIP1L1 REPS1 PKD2 PITRM1 SMARCC1 CCDC90B TNRC6A TRPS1 EGLN1 STRN BRWD3 FARP2 GGA3 MASTL MCCC1 TMEM135 PTPRA BRD10 SF3B1 TP53BP2 DBP NPNT GNB1 RHBDD1 SENP6 STK3 UEVLD TM9SF3 ROBO1 PLPBP SRSF4 STAM2 ZMYND8 POC1B SLC25A13 CSDE1 FTO TBC1D14 GOLGA8A DYRK1A NCOR2 CC2D1A CCDC66 ESR1 SDF4 SLC25A26 APOOL NNT SAMD4A TMEM38A UVRAG UBXN2A ATP7A NAALADL2 GNAQ PTPDC1 VTI1A SLC39A6 ATF1 DLG1 CUL2 MND1 PPM1H RBM47 ZFAT SETD5 SLC4A7 FBXL17 LMBR1 TMEM138 BRF1 ZFC3H1 NCOA1 CEP70 METTL3 KDM3B WDR33 DCUN1D4 DCP2 HIPK3 ZMYM2 NBN LAPTM4B SMAD2 PBX1 RNF10 IFT46 YIPF4 DNAJC5 PLOD2 LCLAT1 THOC2 ZNF79 SORT1 CSE1L DNAJC1 MATR3 TRPC1 FBXL4 TRNT1 ATG2B PET117 TCF25 EDEM3 FAM216A PLCH1 RASA2 ARID1B SACK1B SELENOI LRP6 CCDC126 POLD1 EIF2AK1 ZFHX3 SEPTIN9 SP100 ANO6 DOCK5 SUMF1 JARID2 GOSR1 STT3B TICRR HUWE1 PPP2CA MAST4 CD2AP ADAMTS17 TNRC18 USP3 POLR3C DCAF6 TEX2 TMTC2 SGMS1 MAPK8 TMEM181 UBR1 FHIP1A BTAF1 SLC12A7 LRCH3 XRN2 NEK4 CTBP1 ATAD2 PARP8 SOX13 CD163L1 PIGB MRPL47 WDPCP TENM3 MAPK9 PIAS2 SCMH1 SMARCC2 PHLDB2 DPH7 CACUL1 CHKB USP34 TRAPPC8 CHD7 VPS35L SPIDR ZMYM4 MCM6 DDX27 C5orf15 PPM1D TASOR TBC1D31 SENP5 RAB2A FBXO7 DSCAM MAP3K4 SEC24A GFPT1 PER2 ADAM22 TSC2 CHD6 CYRIB RAD18 FANCI SLC39A8 ZDBF2 SHOC2 HACL1 CEP95 NHSL1 SAV1 CEP89 HACD1 DPY19L1 HERC4 ATF7IP2 ARHGAP5 SYTL5 SRBD1 ERBB2 NQO1 CUL5 UHRF2 NETO2 HERPUD2 GLIS2 SRFBP1 USP4 PSMB1 CHD9 COG3 RAB31 NEMP1 REPS2 RERE SAP130 CAMSAP2 WDR89 GAPVD1 XPO6 QSER1 TMEM268 URI1 CD276 KIAA1958 ZC3H18 TASOR2 LCOR PTDSS1 STIL SLC30A6 RAD51C MSH3 ILF2 PRCP MORC3 DLG5 RAD23B MANBA CCDC6 SIRT5 KPNB1 DNAI4 CD46 ELMOD3 ATP11C NCOA3 YPEL2 CAPN7 SYTL2 PUS7 NUDC PPP5C ABHD17B ST7L PRKCE BAZ1A ARFGEF2 ARHGAP32 DDI2 NOL10 MAP3K2 SLC60A2 GABPB1 TMEM165 SERINC3 TNPO1 UBE2Q2 ZNF367 GFRA1 NMRAL1 CWF19L2 SOS1 GMPS SEPSECS ITPKC PSEN1 PPP1R12B TMOD3 CAMLG LARP1B PFKP RELL1 MRPL22 DDHD1 LRCH1 SUPT5H ERBIN USP10 CARNMT1 WWC3 LIFR PHKB CNOT2 PTTG1IP TLK1 EFR3A PAN3 EXO5 TANC1 ISOC1 ADGRV1 RMND5A SMC3 PTGES3 PEX1 CPSF6 ST3GAL3 UBE3A CAP2 TMEM245 STRBP RBM33 THSD4 SLC39A10 ZNF292 POF1B MBD2 DOP1B METTL9 PHTF1 ICA1 MRTFB CWC27 AKAP13 RIC8B HAGH MACROD2 ZNF839 PHF12 PHAX EFCAB11 XPNPEP3 EPS15 PAK2 NEBL MRPS35 KPNA5 TRAF3 PARP4 HAT1 ARL13B TOPBP1 MAP7 ZNF782 PSMA5 UTP18 PRR4 BRINP3 PALB2 ATL3 NBEA SCYL2 TANC2 ASH1L CDYL ZNF418 RBL1 ABHD2 AFF1 FARS2 GABPB2 MINDY3 DEK SPATA13 PITPNB CRKL CARF MFN1 MLH3 CACNA1C SLF2 RBL2 KLHL8 AOPEP ITM2B ATP2B1 DCAF17 SEPTIN2 UBE2D2 RUSC2 PARP12 NUP50 HOOK3 RAB11FIP1 FAM193A MSH2 ZC3H13 GPBP1 WDR41 WSB1 ANKIB1 PGR BRD1 RBBP8 TPM4 UTP4 PTCD3 RNF169 NECTIN3 UGGT1 NOLC1 SETDB2 PARPBP GDI2 TDRD5 KIF2C GCN1 UBR5 SPG21 FGGY UBE2K ANKRD26 RBPMS SEMA3C FAM185A GPD1L NBEAL1 SRCAP TSPAN15 PSMD1 TIMMDC1 RASSF3 UBQLN1 ZNF124 LSM14A EEF2K TNKS2 ZNF652 CUL3 OTULIN KYNU LRPPRC PHC3 ZNF566 KANK2 UBAP2 PCMT1 NFATC2 ERGIC1 TXNL4B THAP4 CCDC91 PCMTD1 AGK MAP3K21 KANSL1 CARMIL1 DROSHA ATXN1 DIPK2A SLX4IP RPRD1B CCAR1 ORC4 SMG1 ABTB2 ATR LRP5 CDKL4 MED4 RBM12 NOCT CRAMP1 SOBP PDHX ROCK1 SPPL3 RIT1 HIPK2 TBCEL ZNF525 CCDC148 AARS1 TFDP2 MRPS18B CNOT10 CHD2 ANKAR DPP8 PSPC1 UTRN XPA EXOC2 TCFL5 ELF2 FBXL13 NEMF SUPT16H UBE3D XPO5 SETD3 VPS13C SLC45A4 PRMT2 NHLRC2 CDK8 CNOT1 SLAIN1 UBE2G1 NMNAT1 AHNAK EFNB2 DNAJC3 RNF138 MCFD2 ADAMTS19 UBR2 DIS3L2 CDC73 EIF3E CCNY LEPROTL1 ANO10 NUCB1 USPL1 RASA1 LRP11 NFKB1 FBXO11 RPS6KC1 ZNF609 UBE3C PARN ZBTB40 FAM20B BIRC6 PPFIA1 CCT2 NUSAP1 SEPTIN10 DENND1B BBS9 DNMT3B GRHL2 ATP5F1C FGF12 EPHA6 ABI2 TRAF5 NLK FAM168B WDFY3 SCCPDH KDM1A MAPKAP1 KAT6B ACSL3 NRIP1 SUCLG2 EIF3C CCSER1 TMEM164 CD99L2 IDE KATNA1 TET3 MROH1 MSANTD3 CCDC9 ARID4A PPP1R21 DHX34 DDX60 ZNF638 UBP1 ZCCHC17 PRKAR1B N4BP1 MARK4 GSK3B NFX1 CTDP1 ERC1 STARD10 NOPCHAP1 CHD1L PRELID2 DNAJC13 ATXN10 RBM39 AQR MYO9A DNAJC16 PRMT3 FBXO9 GRIP1 VMP1 PPP1R13B RSRC1 TERF2 EMSY PCNT MAPKAPK5 MAP3K1 CIRBP MYBL1 BARD1 SHOC1 KMT2E SNX25 DHX29 RAI1 RANBP9 ARHGAP10 TBC1D12 EPN2 FHIP2A PLXDC2 RAD54B AFG3L2 SMC1A FBF1 VPS50 MTUS1 ZFX CCDC134 MRRF RPS5 FOXK2 EIF3B NUP153 GTPBP4 ZKSCAN1 ATE1 LRBA PTGR1 MRPS31 TDRD3 ADD1 PPWD1 SPEN TRAPPC6B VEGFC TNPO3 SNX11 CPT1A FNDC3B SANBR CDK19 REV3L TEX9 ARSG CEP350 PTBP3 NRCAM SWT1 RANBP17 CHD1 CAMKMT MYBL2 OSBPL11 OXR1 NBAS GIGYF2 SLC12A2 HNRNPLL MAGI1 CPNE3 ECE1 DGKD TTC28 MPP7 CREBRF SLF1 TNPO2 OLA1 GLCCI1 BAZ1B TMEM65 ITCH LDLRAD3 AZIN1 RALBP1 FAM114A2 TMTC1 DDX6 KCTD3 PICALM RALY CDC42 ADPGK DGKE NRDC GSAP SMARCA2 ASCC3 UBXN4 ZCCHC2 CDH18 PRRG1 RPS6KA5 TTC13 ZNF766 ATAD2B KDM5B GCAT GRHPR PIAS1 INTS3 CAPZA1 NSUN2 CAB39 PAPSS1 RAD54L2 COG5 SNX27 RREB1 RCL1 SOS2 PDE8A GINS1 TTC8 TAB2 EPCAM VWA8 ECT2 FBXW8 GTF3C5 AMOTL1 BDP1 GNAS ORC5 PRKACB FAM169A RAB7A HAUS6 MGA CRIM1 PSMA7 SMURF2 ANKRD36C SIPA1L2 MID2 DCLRE1B MAD1L1 TRIP12 IARS1 ZP3 ACTR2 PDS5B TSN CHEK2 SNTB2 CLASP1 DERL1 ANK3 FKBP3 SLC33A1 RSL1D1 PPM1B COBLL1 NECTIN1 ELP2 LARP4 MTCL1 SPAG1 GTF2E1 LATS1 OXCT1 USP8 ATG7 FOXK1 SECISBP2L HERC2 IGF2R LARP4B BANP FRMD4A BPNT2 PRKG1 TXNDC16 DAGLB MARCHF6 HMGCS1 N4BP2L2 MPPED2 ITPRID2 REL NUP35 PLEKHM2 SLC38A10 BCLAF3 MAN1A2 APBB2 TUT7 CSNK1G3 DOCK1 GALNT7 LCORL PIK3C2B PUM2 KDM8 RARS1 SPECC1 NUP210 RUNX1 KAT6A BBX MALRD1 EYA3 GGCX CANX TNRC6C NAGLU STK4 MARVELD2 SLMAP MYO5B PDIA3 DYNC1H1 CSPP1 CHMP5 NCKAP1 STAG2 ULK2 KIF24 KLHDC4 MAST3 SEC24B EIF2AK4 ARHGEF12 DHDDS CNTRL DDX42 SRPK2 ETNK1 KDM5A FOXJ3 USP32 PDXDC1 PAWR KIAA0319L COG6 HERC3 C2orf42 MEIS3 TEX10 SEC23B SNRK AGAP1 TRIM37 ING5 STK38 WDR7 ABCA3 ZNF514 ST7 MELK MYO5C C6orf141 SAFB2 MVB12B ELF1 CTCF CCDC14 AHCTF1 AKAP7 PHIP CCDC125 NBPF1 NFE2L2 HADHB CDR2 PDS5A SLC7A2 PHF20 CAMTA1 KNL1 ACVR2A TNFRSF10B AXIN1 FGFR2 CDK13 DNAJC6 LRWD1 GPD2 SLC25A16 PPA2 CCDC7 SUCO NDUFA10 TOM1L1 ASH2L PPP2R2C UPF2 RPS6KB1 YAP1 DCBLD2 BMAL2 CHFR KHDRBS1 AGFG1 KITLG TAOK3 SPATS2L MLLT1 PPP1CB MAP3K5 CDC42BPA SMYD3 PDCD11 EIF4E3 SCAPER ADCY9 GLCE SLC2A13 PCSK6 GON4L FKBP15 SLC25A24 MTMR12 ATXN2 LONP2 CEP72 BAZ2A INTS2 CBFA2T2 ELK4 IBTK FRYL WDHD1 ZBTB44 MIMS1 HDGFL3 ADARB1 RBM23 ITPR2 STK11 GTF3C1 FAM13B FIG4 EXOC6B KIDINS220 CCNB1 SLC41A2 LARGE1 TRA2B DNASE2 ZFAND6 TNS3 LIN54 SMAD5 PRMT5 FOXO3 SBDS PRR14L SEZ6L2 ASXL1 ORC3 ENPEP ZNF148 DDX21 RNASEH2B PCCA EHMT1 NAA16 NDUFS1 CCDC170 GTF2F2 MTX2 PCNX2 SNX5 ZMYND11 MTCL2 PBX3 ZNF81 R3HDM1 FAM120B WDR74 GPATCH2 RNF111 ADAMTS13 EPHA3 SKA3 GFM1 ACAP2 KLHL5 AURKA NR2F2 SCAF8 CTBP2 WIPI1 RLF WDR1 UBE2Z RILPL1 SETX MBTD1 SNX14 SENP2 MAN2A1 YEATS2 TRIP11 C17orf67 HSPA9 MCCC2 ENGASE SETD2 SCLT1 EMB TBC1D1 TASP1 ARIH1 BRAP ME1 MGAT5 NUCKS1 WAPL STX6 CREB1 GREB1L DNM2 ARAP2 CTNNBIP1 COL24A1 CEP85 SCRN1 BRAF LRP1B TULP4 RAB23 GIN1 CHSY1 GPATCH2L EVL RNF216 BMPR2 KATNIP PPP2R5C ANKS1B WWP1 RNF114 PCBP3 TTC39C RSBN1L CDH1 OGDH SYT1 FAM193B CASP8AP2 YY1AP1 RNF19B SKIL FGD6 HIPK1 PTPN9 SYDE2 PARP14 NEDD1 PPP2R5A TMEM120B GRB14 POLA1 HP1BP3 PTPRG HERC1 CHST15 GRTP1 TRPM7 RNGTT RTF2 MIER1 POLE2 PCNX1 DMTF1 AFF4 ASAP1 MED13 RPE AP4E1 MAPK6 NAPB MLLT3 TOGARAM1 SDCCAG8 WDR43 UQCRC2 DTNBP1 PTBP2 CEP192 CDK17 APPBP2 RTN4 PTK2 HPS5 USP31 SNX1 BTBD10 DYNC2I1 PEX13 FKBP8 RFWD3 FAF1 DIP2C ATF7IP RABGAP1 DDAH1 EDC3 BAZ2B ZBTB1 CLEC16A RBM6 ATXN7 NPEPPS CAST DNAJB12 NUDCD3 ZBTB46 VAPB NUP98 PWWP2A R3HDM2 SEC31A RPA1

Column: oncotarget-09-14580-s002.xlsx-Table_1B-Unnamed_15
Caption: and 289 of them were supported by more than 10 reads (Figure 1C and **Supplementary Table 1A**)
Genes (1635): GNAQ SOS2 STIL CDK8 NAPB KLHDC10 WDR74 SLC2A13 UMAD1 ABCA3 KLHDC4 TRIM33 RAI1 ARNT2 KHDRBS1 ITCH EED UBA2 PTDSS1 ATP7A NFATC3 SENP2 DICER1 MAPK8 SNX5 CLNS1A YY1AP1 MARK4 DGKH ZNF638 CEP72 FBXO7 TULP4 CREB1 TNKS2 PWWP2A ABHD2 ZC3HC1 UIMC1 OLA1 EPHA3 RPS6KA5 KPNA5 ARMH3 WDR1 GLG1 MRPL47 MAPKAP1 EYA3 SRFBP1 DNAH14 UBQLN1 PTGR1 ZCCHC17 AGPAT5 ZC3H7B TRAPPC9 DAGLB CAPN7 SP3 DNM2 CADPS2 AMBRA1 KNL1 STX6 MCM3 BAIAP2 CIRBP DPP8 SLC9A7 PLEKHM2 NRCAM RAB21 PARP14 MRTFB GRTP1 ZNF236 MIB1 UBXN4 SOX13 ATXN7 CREBBP SMAD5 ZFC3H1 ZNF766 UGGT1 SWT1 ANKRD17 SFXN1 SUPT20H NCOA2 ATF7IP AARS1 FAM20B SFI1 ASH2L CCSER2 TBC1D30 RIPK1 ZC3H18 MAP3K2 ATP9A RBL2 DDX42 FOXK2 CNOT10 PAPSS1 ELF1 MAPK9 ELK4 ZNF514 CEP85L TFDP2 SIPA1L2 SULF2 TASOR AZIN1 CAB39 TIMMDC1 C5orf15 STK39 TNFRSF21 PAPOLA TIMM23 CEP89 UBE2Z ECPAS EML5 ATP13A3 NAALADL2 AP4E1 CACUL1 SMARCA5 NEMP1 ORC5 TIMP2 CEP95 ROBO1 ESR1 RNF115 CDK17 ITPRID2 TBPL1 SLC38A10 PRMT2 CCDC125 ARHGAP32 RASA1 PDCD11 EEF2K ZNF133 CTNNBIP1 SLC7A2 DEK SPAG9 AOPEP FBXL13 PICALM TBC1D1 PIAS2 UHRF2 SRBD1 CUL3 BRWD1 SNX27 PPIL4 STT3B SLC9A8 SEPTIN9 LSM14A KIF16B BAZ1A MRRF CELF1 ADAMTS19 MTUS1 KIAA0319L GLE1 SEC24A SUCLG2 PLCH1 OXCT1 VPS36 USP54 MLYCD SEPSECS PSMA7 RAB7A MED12L ABTB2 TMLHE EIF3H BRF1 SETD2 HMGCS1 GTPBP4 CEP70 CWF19L2 SORT1 MRPL22 PPP3CC KMT2C PARD3 ATE1 UBAP2 COBLL1 TBC1D31 PATJ ADPGK SCAMP1 NUDC MBD2 URI1 MYO10 SEC31A CHD1L NFATC2 FOXJ3 RIT1 RPA1 PPP1R21 WDR20 SNRK TAOK1 FTO OTUD4 DACH1 ARFGEF1 ZDHHC21 CAMLG CACTIN COL24A1 SPATS2L NETO2 CCDC9 SECISBP2L MRPS31 PHTF1 POF1B ZNF124 SNTB2 CHFR HERC4 RBBP8 OPHN1 NPNT SMAD2 GLIS2 ZNF362 PAWR PGAP1 BMP7 PUS7 SLF1 SHOC1 SNX1 TASP1 PRCP RIGI GSK3B SNX25 CEP85 ZNF609 WWC3 R3HDM1 TUBGCP3 MPP7 EPB41L5 PRDM2 KDM5B SPATS2 CEP128 LMNB1 MFSD11 BARD1 SETX DNAI4 TET3 DNAJC6 TRA2B SDK1 DDHD1 EMB HECTD1 TUT7 ZRANB1 WSB1 SANBR RAB6A TTC6 PLPBP UBAP2L ANKRD11 SHOC2 FARS2 VEGFC DENND1A PTCD3 BCAS3 ZNF148 UNK ING5 FGF12 TEX10 QKI DDX21 SLC25A13 FGGY DDX27 ERBIN HACD1 STRN EPCAM DMC1 EIF4G3 LARP1B RNF13 CHD6 CLTC LIN54 PTTG1IP PPWD1 DIS3L2 KIF13A PITRM1 TANGO6 SPPL3 CBFA2T2 SYT1 FBXW7 POLR2A SACK1B RBM47 UGCG ELF2 CHST15 MEIS3 AGTPBP1 DOP1B SMYD3 EFR3A SCAF11 MND1 SMC4 VPS13B SLC30A6 ALMS1 PLXDC2 RSRC1 MIER1 SRPK1 ZNF525 ATAD2B TRIM24 TMTC2 ZNRF2 ZNF81 PTPN2 GSAP ZBTB44 LCOR SLC4A7 CANX RAB11FIP1 TBC1D14 R3HDM2 CIZ1 BANP NECTIN3 ESRP1 PEX1 ARHGEF28 PBX1 TTC7A SAMD4A SKIL PARP12 NOL10 RAPGEF5 MAD1L1 UBE2I LARP4 ORC3 MALRD1 DCAF17 ADCY9 MACROD2 YTHDF1 AVL9 CD2AP JADE2 GRM4 SPECC1 STRBP MLLT1 AQR GTF3C1 GALNT7 KANK2 SCUBE2 KPNB1 BRIP1 RAD23B DNAJC16 PET117 RPE ARL13B MAP2K4 AURKA CELSR1 PRMT5 GIGYF2 BBX ATP11C RAB2A CDYL2 REL FBXW4 PPP2R5A ST7 CHKB FOXP1 ZFYVE26 OAT PRRC2B NEBL SLC15A4 LARGE1 PGR PLOD2 PDPK1 DERL1 KAT6B FGD6 KYNU XPNPEP3 NUCKS1 AKAP13 GNAS HDGFL3 CNOT8 HBS1L PPP4R3A N4BP2L2 UEVLD REPS2 ZNF292 RNF10 CDC42BPA PLEKHM1 FBXW8 HIBADH ELP3 STX5 SPEN MARCHF6 RBL1 PHF21A HERC3 PHLDB2 BTBD10 BRAP NEK7 SMG1 DLG5 ATF1 HUWE1 RNF19B FBXL4 SOS1 ZC3H6 CD163L1 ACSF3 ACBD6 HERC2 ABCC5 CLASP1 PCBP3 SYNE2 DDX17 CCDC148 XPO5 YEATS2 MARVELD2 FBXL17 CCNE2 FAM185A LAPTM4B TOLLIP LRP5 HPRT1 PCMTD1 MED13L GMPS SRPK2 CHAF1B CCT2 PSMD5 SRCAP ZBTB46 PRELID2 NRIP1 GRIK2 HPS5 UBR1 XPR1 MITD1 GNA14 SMURF2 POLD1 NIPBL AFG3L2 HMGCLL1 C6orf136 TNPO2 MAST3 TANC2 TCFL5 TRMT61B ERGIC1 TMEM65 RIC8B BRD10 ULK2 VPS13D OSBPL11 QTMAN TRAFD1 ADAMTS13 EIF3C HIPK1 PARP9 RAPGEF1 FIG4 OGA CCT4 MAP7 BRINP3 NOLC1 PRKAA1 ZNF79 SUCO ACTR2 PPP1CB ARHGAP10 ATP9B MAGI1 GPD1L DLG1 CHD7 DCLRE1B PHIP ATF7IP2 ARAP2 RFWD3 TMEM138 UGGT2 ZNF91 FAM169A ZNF800 GPBP1 BAZ2B TMEM268 ZP3 ETNK1 ARIH1 SMYD4 ZNF709 SEC16A GFRA1 KTN1 CD109 RBM23 NEIL3 MRPS35 PDE8A DHX29 IFT46 VIRMA NCKAP1 MAPK1 FAM120B VRK1 RBM5 TMEM245 NOL12 RSBN1L DCBLD2 SYDE2 RANBP9 PUM2 SYTL2 RBM39 EHMT1 MBTD1 BAZ2A ETFA PRPSAP1 SLAIN2 LATS1 ZSWIM6 FAF1 SMC1A PRKACB ATXN1 NEMF SLK SBNO2 NECTIN1 MID2 MAP3K21 MRPS18B TP53BP2 ZNF142 ANKRD36C PPA2 CHSY1 METTL6 BIRC6 RNF169 CDR2 SENP6 TBC1D12 SCAF8 GOLGA8A ADAMTS17 NF1 NUSAP1 JARID2 ANKRD36 KDM4C TPM4 ANKS1B DHDDS PPP2R5C MTNAP1 FBXL5 HERPUD2 EEFSEC FKBP15 PRRC2C ELMOD3 DDX6 TNNT1 PCMT1 NFIB DENND1B PKP4 RNF114 IGF1R C2orf42 RTN4 CCDC170 PDHX MTX2 POLR3C CARMIL1 GREB1L MON2 ZNF586 DPH7 RBPMS PTPN9 INTS8 GTF2F2 TOM1L1 CHMP5 IBTK SGCG SLC38A1 PER2 ISOC1 PPP1R12B VPS13C CPSF6 DNA2 MYO5C REV1 RCL1 NFKB1 MDM2 KDM3B DENND4C ELP2 TOP1 OGDH ATR MED4 RPRD2 STAU1 ATAD2 WDPCP KCTD3 DBP RUNX1 ADD1 CCDC126 UTP18 PPP6R2 GABPB1 MFN2 GTF2I TC2N ZFAT PHF12 GPATCH2L CC2D1A SLF2 FAM168B CDC42 SLC25A26 PUM1 XRN1 EIF2AK4 STK11 CPNE3 UBE2K USP31 AGAP1 THAP4 LCLAT1 TTC8 ZNF652 ACVR2A ERBB2 FANCL KAT6A KANSL1 EIF2AK1 LEPROTL1 CHD9 RARS1 GDI2 FKBP8 ZNF783 DNAJC5 PLEKHA7 SEMA3C DDAH1 CDK5RAP2 CATSPERB HIPK2 TSPAN7 PIP5K1C PTK2 USP1 NUP54 RPS6KC1 LDLRAD3 ERCC6L2 VMP1 HTT KDM1A CRY2 ANO6 PRKCE SCLT1 SLX4IP TP53BP1 FCHSD2 CCDC7 EPHB4 GSE1 APBB2 REPS1 AGO2 ERBB4 ZFHX3 ZNF839 ERCC6 RUSC2 GSPT1 VPS35L SPICE1 PCNT TENM3 WIPI1 CCDC91 ERCC4 MAPDA CAMKMT NMNAT1 BMAL2 CCNY DEPDC1B CORO1C NNT AHNAK ARHGAP12 TNRC18 UBE3C TMED2 PILRB MYO9A EIF3E MCCC1 ACSL3 ATP5F1C XRN2 GAPVD1 SIPA1L3 FHIP2A HSDL2 HIPK3 ZFAND6 PRMT3 DMTF1 ZBTB1 VRK2 MIMS1 CDYL CCAR1 TJP1 NUP35 HNRNPLL HABP4 HSPA9 NUP214 ZNF398 PITPNB SETBP1 DDX60 GFM1 SETD3 PRKAR1B PCLO SENP5 ILF2 PNN ZCCHC2 TBCE SHANK2 ATXN10 TRIO SLC39A8 HMBOX1 ABHD17B DCAF6 MYOF CNTRL FAM193B DSCAM ATG7 TMCC1 PPM1D NUP153 KIF20B ANKIB1 TRIM37 USP3 CHD2 AFTPH EPS15 ARL8B AHCTF1 CCDC90B ANKRD12 QSER1 OTULIN RBM12 ZNF516 ZKSCAN1 UBE3D MNAT1 CRKL HP1BP3 ATP6V1H TRAF5 TRIP11 PIK3C2B MROH1 DYNC1H1 KATNIP WDR41 RHOBTB3 PFKP GRHPR SAV1 SIRT5 CUL5 STK4 GPBP1L1 FKBP3 NARS2 PRR14L RNF149 USP25 SMARCC2 ZNF462 PHF20 BRAF SCYL2 FBXO11 PIGB MATR3 CCDC66 COG5 MLLT10 DOCK5 SAP130 PSMD14 LRCH3 SELENOI PAK2 NBN RREB1 MVB12B NRDC CNOT1 AKAP7 TMEM116 UGP2 HACL1 MCM6 CARF PSMB1 RLF LPGAT1 TOGARAM1 PARPBP REXO4 TPTE PPP1R13B CD46 RPS6KB1 ARFGEF2 XPO6 LDLR KDM4B CASP8AP2 RNGTT CCDC47 MTCL1 HELZ CYRIB BACE2 FOCAD ADCY1 ZZEF1 DNAJC3 AFF1 UPF2 CFDP1 RBM6 PSPC1 POC1B NR2F2 SLC12A7 SP140L RAB23 ARHGEF12 HAUS6 COP1 ACP6 POLE2 EDEM3 BCLAF3 SDCCAG8 HOOK3 ESYT2 PARP4 GON4L PSMA5 TNRC6A KLHL5 DIPK2A SNX11 CCZ1 MCCC2 MGA ATG2B USP10 RELL1 FANCI TTC3 PPP6R1 ENGASE NOCT FHIP1A CDK13 MBOAT2 LRP1B DTNB CNTROB CARM1 IQGAP1 UBE2G1 ORC4 FARSA WDHD1 RSF1 WAC SP100 FIP1L1 EIF3B COG3 TEX2 MYO6 SETD5 NUDCD3 DNAJC13 CLEC16A GCN1 BTAF1 ZNF367 PKD2 PPM1B ME1 POMT1 SPG21 C1orf50 NHLRC2 AGFG1 AATF ST8SIA4 GCAT DNMT3B RYK SLC39A10 SCRN1 BACH1 TPD52 EIF4E3 SPAG1 SLMAP KMT2E DGKD CCDC6 MAP3K4 PTPRA MAN2A1 XPO1 NEK4 UBR2 TM9SF3 EML1 BRD1 AMOTL1 NMRAL1 USP34 CUL2 LRP6 PPM1H DROSHA MPPED2 EDC3 THOC2 DNASE2 UTP4 UBE2D2 EHBP1 VWA8 TRPM7 PDXK WDR7 EVL KLHL24 NFE2L2 ZDHHC20 KITLG PMPCB LRP11 TBC1D5 PDIA3 AGK DCUN1D4 NAA16 TSC2 TMEM165 SBDS GALK2 SLC25A16 SGMS1 CD99L2 ZDBF2 PPP5C FUT8 WDR43 GOLPH3 NCAM2 SUPT16H SCMH1 MTMR12 MYO9B UTRN METTL3 XPA TAB2 PDIA4 CSNK1A1 DYNC2I1 ASPH SCAP TMTC1 NSUN2 EPN2 AKR1E2 USP8 ATRNL1 THADA PIK3R3 GIN1 PHLPP2 NAGLU STK3 GLCE RTF2 MFN1 CRAMP1 BAZ1B GINS1 BDP1 ARSG PTBP3 SPIDR UVRAG CSE1L RPS15A TXNDC16 MYBL2 SS18 NHSL1 MAN1A2 ACAP2 APPBP2 TAF2 NSD2 CTBP2 CLIP1 KIF2C SPATA13 ZC3H12C TET2 INTS3 RAD54B RAB31 ZBTB40 PARP8 MAPK6 TAMM41 CHEK2 DTWD2 NOPCHAP1 TMEM164 PTPDC1 PCNX4 APOOL FMN1 EZH2 PRUNE1 SYTL5 RAD51C CEPT1 CTNND2 UBXN2A POLI ARID4A AXIN1 DNAJB12 AP5M1 HNRNPC ZNF418 SEMA4B CAPRIN1 NUP98 CDC73 NCOA3 PMS1 PRR4 CUX1 CACNA1C CARNMT1 GPD2 STAG1 CSPP1 SRSF4 CFLAR LATS2 GRB14 ERC1 MTRF1 ITPKC SCNM1 CAPZA1 NEO1 CLASP2 TBCEL DIP2C RAD54L2 GOLGA1 SLC39A6 CSNK1G3 TRPS1 ZNF562 EIF5 TTBK2 RPRD1B NLK NDUFA10 ZMYM2 PPP6R3 RASA2 NUFIP2 TLK1 KLHL8 TTC28 PARD3B PALB2 PCNX1 ZNF782 MANBA TRAPPC6B TDRD5 BZW2 CDC42BPB MINDY3 EXO5 TNFRSF10B SF3B3 THSD4 C6orf141 BBS9 ECE1 SLC25A24 ZZZ3 TNPO3 MCFD2 NUP205 NBEA FAM13B TSN GGA3 PSD3 LIFR CFAP161 CTNNA1 DHTKD1 CSDE1 BMPR2 AFDN TDRD3 MAP3K1 FCHO2 MLH3 DYRK1A DPP3 EFCAB11 TSPAN15 UBE2Q2 KIF5B MORC3 SNX14 PHF14 CEP192 RNASEH2B NOM1 LMBR1 CWC27 RANBP17 VAPB ASH1L GNB1 TMEM38A PIK3R1 PHKB SLC45A4 WDR59 PTPRK EMSY PPP2CA SOBP MAP3K5 TUSC3 MARCHF7 USP45 USP48 LZIC OSBPL2 RNF111 POLQ USP4 GPATCH2 EMC2 HOMER1 CRIM1 SEZ6L2 PTPRG NEDD1 PTGES3 GOSR1 RAB5A EXOC6 AAGAB PCNX2 USP32 GATAD2A TNS3 ZNF331 RPS5 BPNT2 GRHL2 TPST1 ILKAP FARP2 KATNA1 ZC3H13 GTF3C5 DOCK7 USPL1 TNPO1 COG2 NCOA1 MGAT5 BPTF TOPBP1 PHAX CAST SERINC3 HIF1A FNDC3B CARHSP1 ANKRD26 METTL9 PHC3 ADARB1 TTC39C CCDC134 KIF24 N4BP1 LRBA INTS2 ST7L WDFY3 SMARCC1 NAB1 RNF216 CDH18 OXR1 CHAF1A PPARG CDKL4 AFF4 TXNDC11 LONP2 KDM1B CTDP1 PPP4R1 RNF138 LRWD1 TRAF3 WAPL SKA3 DHPS ROCK1 ANO10 SEC23B TRAPPC8 VAMP3 FOXO3 S100PBP MYCBP2 SGPL1 TRNT1 UBE3A ECT2 GLCCI1 EGLN1 EPHA6 PEX13 MSH2 NFX1 NDUFS1 PCED1B HECTD2 NBAS SLC60A2 VTI1A SLC12A2 ATL3 ABR ITPR2 CDS1 TERF2 FUNDC1 CHD1 SCFD1 OMA1 PTBP2 RASSF3 RALY NUCB1 MAPKAPK5 CBFB TASOR2 MELK PPHLN1 CHD8 MBNL3 MOCOS GFPT1 ZC3H14 MASTL TANC1 UXS1 IPO9 SLC11A2 SNX13 PBX3 PRKG1 SLTM PARN PLEKHM3 YAP1 LCORL RERE GABPB2 SCCPDH TOP6BL MED13 FBF1 MSANTD3 MKLN1 RC3H1 MLLT3 ZMYND8 SPG11 WDR33 SAFB2 HADHB ATP23 RABGAP1 TCF25 DGKE DCAF5 FAM114A2 ADGRV1 FRYL STARD10 INPP4B CAMTA1 CNOT6 MYBL1 FBXO9 SFMBT2 REV3L CNOT2 SDF4 DAP3 DTNBP1 TMEM181 EIF4B ARID1B AEBP2 KDM5A IGF2R CAMSAP2 ZMYND11 HECW2 NBEAL1 USP7 ADAM22 SMC3 CAP2 GTF2E1 NQO1 YPEL2 PCCA TBCD DCP2 PDS5B PRRG1 SATB2 FRMD4A PIAS1 CCNB1 DPY19L1 NRF1 FAM120A TBK1 MIER2 MTCL2 RHBDD1 ANKRD13C RNF214 CDK19 WDR89 SETDB2 FNBP4 SLAIN1 BCL11B TMEM161B ARHGAP5 RASSF8 VTA1 RBM33 SUPT5H GGCX SF3B1 VPS50 ATXN2 ATRX PDXDC1 TMPO SIPA1L1 LARP4B DDI2 NCOR2 ZNF566 GLIS3 PPFIA1 SUMF1 PI4KB NKIRAS1 DOCK1 MTDH ITM2B HERC1 SHKBP1 SEC24B TAF4 LRPPRC HAGH COG6 DHX34 ST3GAL3 LRCH1 MAST4 POLA1 RSL1D1 WDR37 PSEN1 ARMC9 ATP2B1 UBR3 PDS5A CAMSAP1 FAM216A RAD18 FGFR2 GRIP1 STRN3 FGD4 EFNB2 RCOR1 ZFX TMOD3 TRIP12 OGG1 EXOC6B EXOC2 CTBP1 DIDO1 PDGFRL CPEB2 MESD STAG2 KANSL1L ICA1 PPP2R2C KIAA1958 KEAP1 LTBP1 DNAJC1 UBR5 TAOK3 CCSER1 YIPF4 ANK3 ENO1 ZMYM4 CPT1A SCAPER CEP350 VAV3 UBN2 PAN3 NUP210 NBPF1 RPRD1A IARS1 ASAP1 TEX9 NFAT5 ASXL1 NPEPPS CD276 KIDINS220 TMEM120B TNRC6C UBP1 MYO5B HAT1 ENPEP SULT2B1 ABI2 NUP50 C17orf67 SLC41A2 TLE1 TXNL4B WWP1 PTPN13 TMEM135 IDE CTCF CCDC14 ANKAR RMND5A KDM8 USP42 FAM193A FOXK1 TRPC1 STAM2 CCZ1B PSMD1 UQCRC2 DCTN6 BRWD3 RALBP1 RILPL1 STK38 RAB3IP PCSK6 TTC13 RMDN3 ASCC3 SLC33A1 SEPTIN10 TICRR CREBRF SMARCA2 CDH1 MSH3 OSBPL10
